Source: Rummagene, which extracts columns of genes from supplementary tables. Genes are given as human symbols even where the study used another organism, and not in the table's order.

Genes (163): USB1, PTPRG, TCHH, RMND5A, DNAAF11, UBE2E2, NXPE4, TOP2A, VPS35, TREM1, GALNT8, HTR4, HMGCS2, SOX7, DSC2, NSG1, CCNA1, KLK13, GFUS, PAICS, HS3ST2, CBX7, ELOVL2, COTL1, TMT1A, PIRT, MYO16, ACTA2, HPR, MDFI, IARS2, YWHAQ, DPY19L2, GNG4, CKAP2L, SPARCL1, CSGALNACT1, ZNF536, ACADSB, APCDD1L, STXBP5, GPC1, CKAP2, NXPH3, UNG, PLXNB3, POC1B, LURAP1, LY6E, TP53RK, SNAI1, PLEKHF1, ASB6, SCG2, IL1A, CATSPER1, CLK1, TMEM9, ACSL6, ATP1A3, CA2, ENKD1, NRAP, SMPDL3A, ACSBG1, FGF1, PDGFRB, ACTN2, LYAR, RCC1, HAPLN4, GPR161, SLC2A3, AKAP12, SELE, RPGRIP1L, DAND5, KLK4, ZNF581, CCL20, ARL4C, ACKR5, RIMKLB, MOB3B, VAT1L, ADAMTS4, CPEB1, ANKEF1, TREM2, FLNA, RALGAPA2, PRSS53, ITGA8, PRDM5, TRIM36, MOB3C, ADAMDEC1, ISCU, ATG16L1, RAD23A, CXCL8, KLHL27, DACT3, SSBP2, PHLPP2, HOXD8, CSPG4, IL1RAP, IL1B, NLRP14, FGF14, GADD45B, CEACAM16, KCNIP2, SPRY1, PCED1B, PPP1R3C, DEPDC5, ARHGAP42, CNTNAP1, COL1A2, SIAE, CAMK2A, RGS9BP, WDR91, CCL2, CTHRC1, ELFN2, SRSF3, NECAB1, NNMT, RGCC, AGFG1, GSTM2, AGBL3, BMP5, AKAP5, FBXW7, NCAPG, AP3M2, MYOZ3, DNASE1L3, BLCAP, ZNF521, ZNF703, NXPE1, FJX1, CCDC8, POU2F2, SPP1, SULT1B1, SYT3, PCDHGB7, CLDN11, LY6K, CYP2B6, EFEMP1, XIRP1, TIMP3, MEI1, SYNDIG1, BRD3, UCN3
Column: 42003_2025_7647_MOESM3_ESM.xlsx-Sheet1-Supplementary_Data1_List_of_model_prioritized_3D_genome_affect_genes

Paper: PMC11880527
